Paper: PMC8484376
Source: Rummagene, which extracts columns of genes from supplementary tables. Genes are given as human symbols even where the study used another organism, and not in the table's order.

Column: NIHMS1723557-supplement-Table_S7.xlsx-Sheet2-Unnamed_1
Caption: on chromosome 11 showing a complete association with patterning contains 29 genes including MC1R (**Table S7**)
Genes (24): ADAT1, AP1G1, CHST6, WWP2, TUBB3, DHODH, DRC4, TMEM231, CHMP1A, MC1R, TMED6, NOB1, CHTF8, CYB5B, FANCA, NFAT5, KARS1, CDH1, NQO1, TERF2, DHX38, NIP7, ZFHX3, CDK10
